Paper: PMC3328657
Gene lists read by software from the paper's tables and supplementary files (Rummagene). Names were converted to human gene symbols, whatever the organism studied; row order is not kept.

Column: v1.xml-Table_2-mtDNAregion
Genes (8): MT-ATP6, MT-ND4, MT-CYB, MT-CO1, MT-CO3, MT-ND2, MT-ND1, MT-ND6
